Paper: PMC12586167 (part 3 of 3)
Gene lists read by software from the paper's tables and supplementary files (Rummagene). Names were converted to human gene symbols, whatever the organism studied; row order is not kept.

Column: 41593_2025_2075_MOESM2_ESM.xlsx-STable30-GeneID
Genes (1704): A2M, ABAT, ABCA1, ABCA2, ABCA3, ABCA7, ABCC3, ABCC4, ABCC9, ABCD2, ABCG1, ABHD17A, ABHD2, ABHD3, ABI3BP, ABTB2, ABTB3, ACACB, ACADVL, ACAP3, ACOT11, ACSL6, ACSS1, ACTB, ACTG1, ACTN1, ACTN4, ADAM12, ADAM15, ADAM28, ADAMTS17, ADAMTS9, ADAMTSL3, ADAP2, ADARB2, ADCY1, ADCY8, ADCY9, ADGRB1, ADGRB3, ADGRG1, ADGRL3, ADGRV1, ADM, ADRA1A, AEBP1, AFF3, AGAP3, AGBL1, AGBL4, AHCYL1, AHCYL2, AHNAK, AIF1, AIFM3, AK1, AK5, AKAP12, AKAP6, AKAP8L, ALCAM, ALDH1A1, ALDH1L1, ALDH7A1, ALDOC, ALK, ALPK1, ANGPT1, ANGPTL4, ANK3, ANKRD6, ANKS1B, ANLN, ANO5, ANO6, ANOS1, ANTXR1, AOPEP, AP2M1, APBA1, APBB1IP, APBB2, APC2, APLNR, APLP1, APOC1, APOD, APOE, APOLD1, APP, AQP1, AQP4, AR, ARF1, ARFGAP1, ARFGEF3, ARFRP1, ARHGAP10, ARHGAP15, ARHGAP24, ARHGAP29, ARHGAP6, ARHGDIA, ARHGEF12, ARHGEF3, ARHGEF4, ARID5A, ARID5B, ARL15, ARL17B, ARL2, ARL6IP1, ARL6IP4, ARMC3, ARRB1, ARRDC3, ARRDC4, ASAH1, ASB3, ASPNAT, ASRGL1, ASTN1, ATAD3B, ATF3, ATF4, ATF7, ATOH8, ATOSB, ATOX1, ATP10B, ATP11A, ATP1A3, ATP1B1, ATP1B2, ATP2B2, ATP5F1B, ATP5F1D, ATP5F1E, ATP5IF1, ATP5MC2, ATP5ME, ATP5MG, ATP5MJ, ATP5MK, ATP6V0B, ATP6V0C, ATP6V1F, ATP9A, ATRNL1, ATXN7L1, AUP1, B2M, B3GAT2, B3GAT3, BAALC, BACE2, BACH1, BACH2, BAG3, BAIAP2, BAIAP3, BARX2, BASP1, BCAN, BCAS1, BCAT2, BCL6, BEX1, BHLHE40, BHLHE41, BICC1, BID, BIN1, BLOC1S1, BMERB1, BMPER, BNC2, BNIP3, BNIP3L, BRINP1, BRINP2, BRINP3, BSCL2, BSG, BTBD2, BTG2, C10orf90, C11orf96, C1QA, C1QB, C1QC, C1QL1, C3, C3orf70, C8orf34, CA8, CABLES1, CACHD1, CACNA1A, CACNA1B, CACNA1C, CACNA1D, CACNA2D1, CACNA2D3, CACNB2, CACNB4, CADM1, CADM2, CADPS, CALCRL, CALM1, CALM2, CALM3, CALN1, CALY, CAMK2A, CAMK2B, CAMK2D, CAMK2N1, CAMK4, CAMKMT, CANX, CAPNS1, CAPS, CARMIL1, CARNS1, CASK, CASKIN1, CASTOR2, CCDC136, CCDC14, CCDC200, CCDC85A, CCK, CCL2, CCN1, CCND2, CCND3, CCSER1, CD44, CD63, CD74, CD81, CD99, CDC14A, CDC42EP4, CDH10, CDH18, CDH2, CDH20, CDH22, CDH23, CDH4, CDK18, CDKN1A, CDR2, CEBPD, CENPP, CERS4, CERS6, CERT1, CFAP47, CFAP54, CFL1, CGNL1, CH25H, CHCHD2, CHI3L1, CHI3L2, CHODL, CHST11, CHST15, CHST9, CHSY3, CHURC1-FNTB, CIB1, CIRBP, CKB, CLASRP, CLCN7, CLDN11, CLDND1, CLIC4, CLIP2, CLMN, CLU, CLUH, CLVS1, CMIP, CMSS1, CNKSR2, CNN3, CNP, CNTN1, CNTN5, CNTNAP2, CNTNAP3B, CNTNAP4, CNTNAP5, COBL, COL11A1, COL14A1, COL16A1, COL21A1, COL23A1, COL27A1, COL4A1, COL4A2, COL5A3, COL7A1, COL8A1, COLEC12, COLGALT2, COMMD6, COPE, COPS9, CORO2B, COTL1, COX4I1, COX5B, COX6A1, COX6B1, COX6C, COX7A2, COX7C, COXFA4, CP, CPAMD8, CPE, CPEB3, CPED1, CPLX3, CPM, CPNE8, CPXM2, CRACD, CRADD, CREB5, CRIP2, CRISPLD1, CRK, CRPPA, CRTC1, CRYAB, CSGALNACT1, CSMD1, CSMD2, CSMD3, CSRP1, CST3, CTNNA2, CTNNA3, CTSB, CTSD, CTXND1, CX3CL1, CXXC5, CYBA, CYFIP1, CYP4F12, CYP7B1, CYRIB, DAAM2, DAB1, DAB2IP, DACH1, DBI, DBNDD2, DCHS2, DCLK1, DCLK2, DCXR, DDAH1, DDIT4, DDR2, DENND2A, DEPP1, DEPTOR, DGKB, DGKG, DGKI, DGKZ, DHCR24, DHFR, DHRS3, DHRS7B, DIAPH2, DIO2, DIPK1A, DISC1, DISP3, DLC1, DLG2, DLGAP1, DMD, DNAH7, DNAJA1, DNAJB1, DNAJB2, DNAJC6, DNER, DNM1, DNM3, DOCK10, DOCK11, DOCK8, DOK5, DOP1A, DPP10, DPP6, DPP7, DPYD, DPYSL3, DRC11, DRC8, DRD4, DSCAM, DSCAML1, DST, DSTN, DUSP1, DYNC1I1, DYNLL1, DYNLRB1, EBF1, ECE1, EDA, EDF1, EDIL3, EDNRB, EEF1A1, EEF1A2, EEF1B2, EEF1D, EEF1G, EEF2, EEF2K, EEPD1, EFCAB11, EFEMP1, EFHD1, EFNA5, EFR3B, EGFR, EGLN3, EHD1, EIF1, EIF3K, EIF4A1, EIF5A, ELAVL3, ELL2, ELMO1, ELMOD1, ELN, ELOB, ELOVL5, ELOVL6, EMID1, EML3, EML6, EMP1, ENO2, ENOSF1, ENOX1, ENOX2, ENPP2, ENTPD1, ENTPD2, ENTREP1, EPAS1, EPB41L2, EPB41L3, EPHA5, EPHA6, EPHB1, ERBB4, ERC2, ERMN, ERRFI1, ESRRA, ESRRG, ETNPPL, ETV1, ETV6, EVL, EXPH5, EXT1, EXTL3, EYA1, EYA4, EZR, F3, FABP5, FADS3, FAIM2, FAM107A, FAM107B, FAM135B, FAM162A, FAM171B, FAM184A, FAM20C, FAM222B, FASTK, FAT3, FAU, FBXL7, FBXO2, FBXO32, FGD4, FGF1, FGF12, FGF14, FGF2, FGFR3, FHIT, FIS1, FKBP5, FKBP8, FLNA, FLNC, FLOT2, FLRT2, FMN1, FMNL3, FN1, FOS, FOXP2, FREM1, FREM2, FRMD4A, FRMD4B, FRMD5, FRMPD2, FRMPD3, FRMPD4, FRY, FSHR, FSTL3, FSTL5, FTH1, FTL, FUT8, FXYD1, FYB1, FYB2, GAB1, GAB2, GABARAP, GABBR2, GABPB2, GABRA2, GABRB1, GABRB3, GADD45B, GADD45G, GALNT10, GALNT13, GALNT15, GALNT16, GALNT18, GAP43, GAPDH, GASK1A, GASK1B, GATD1, GBE1, GDI1, GEM, GFAP, GFOD1, GFPT2, GFRA1, GGT5, GHR, GIGYF1, GINS3, GJA1, GLCCI1, GLI3, GLIS3, GLUL, GMDS, GMPR, GNA14, GNAI2, GNAL, GNAS, GNG7, GPC1, GPC4, GPC5, GPC6, GPM6A, GPM6B, GPR158, GPR37L1, GPR75-ASB3, GPRIN3, GPS1, GPSM1, GPX3, GPX4, GRAMD1C, GRAMD2B, GREB1L, GRIA1, GRIA2, GRIA3, GRIA4, GRID2, GRIK2, GRIK4, GRIN2A, GRIN2C, GRINA, GRIP1, GRK2, GRK3, GRM3, GRM5, GRM7, GRM8, GSTP1, GTF2IRD1, GUCY1A1, GUK1, GYG2, GYS1, H3-3A, H3-3B, HAGHL, HAP1, HAPLN2, HBB, HDAC10, HDAC7, HDAC9, HES1, HES6, HGF, HHATL, HIF1A, HIF3A, HILPDA, HIP1, HK1, HK2, HLA-A, HLA-B, HLA-DPA1, HLA-DPB1, HLA-DRA, HLA-DRB1, HLA-E, HMGCLL1, HMGCS1, HOPX, HPSE2, HRH1, HS3ST3A1, HS3ST3B1, HS3ST4, HS3ST5, HS6ST3, HSBP1, HSD17B12, HSP90AA1, HSP90AB1, HSP90B1, HSPA1A, HSPA1B, HSPA2, HSPA5, HSPA8, HSPB1, HSPB8, HSPH1, HTRA1, HUNK, HYDIN, ID1, ID2, ID3, ID4, IDI1, IDS, IER5L, IFFO2, IFI16, IFI27L2, IFI44L, IFITM3, IGFBP5, IGFBP7, IL1RAPL1, ILDR2, IMMP2L, INF2, INPP4B, INPP5D, INPP5F, INPPL1, INSIG1, INSYN2B, INTS1, IPCEF1, IQCJ-SCHIP1, IRAG1, IRS2, ITGA2, ITGB4, ITGBL1, ITM2C, ITPKC, ITPR1, ITPRID1, ITPRID2, IZUMO4, JAKMIP1, JAZF1, JDP2, JUN, JUNB, JUND, KAZN, KBTBD12, KCND2, KCND3, KCNE4, KCNH1, KCNIP1, KCNIP4, KCNJ16, KCNJ3, KCNMA1, KCNN2, KCNQ3, KCNQ5, KCNT2, KCTD1, KCTD16, KCTD8, KHDRBS3, KIAA0319, KIAA0825, KIAA1217, KIAA1549, KIAA1549L, KIF5C, KIFC2, KIFC3, KITLG, KLF6, KNDC1, KNOP1, KREMEN1, KSR2, KYAT1, L3MBTL4, LAMA2, LAMA4, LAMTOR4, LAPTM5, LCAT, LCN12, LCNL1, LDB2, LDLR, LENG8, LEPR, LFNG, LGALS1, LGI1, LGR6, LHFPL2, LHFPL3, LHFPL6, LHX2, LIME1, LIMS1, LIX1, LMCD1, LMNTD1, LMO2, LMO3, LMOD1, LOXL2, LPAR1, LPCAT2, LRAT, LRCH1, LRCH4, LRFN4, LRFN5, LRIG1, LRMDA, LRP1B, LRP4, LRRC3B, LRRC4B, LRRC4C, LRRC8A, LRRIQ1, LRRTM3, LRRTM4, LTBP1, LTBP3, LUZP2, LYN, LYPD6, LYVE1, MACROD2, MAF, MAG, MAGI1, MALRD1, MAML2, MAML3, MAMLD1, MAN1A1, MAN1B1, MAN1C1, MAN2A1, MAN2C1, MAOB, MAP1A, MAP1B, MAP2, MAP2K2, MAP2K6, MAP3K14, MAP3K15, MAP7, MAPK11, MAPK4, MAPK8IP1, MAPRE2, MARCHF1, MARCHF2, MARCHF3, MARCKS, MARCKSL1, MASP1, MAST4, MAT2A, MATN2, MBD3, MBNL3, MBP, MCF2L2, MCRIP1, MDGA2, ME1, MED12L, MEF2C, MEIKIN, MERTK, METRN, METTL26, METTL2B, MFGE8, MFHAS1, MGAM, MGAT4C, MGAT5, MGLL, MGST1, MIB2, MICALL2, MID1, MIDN, MIF, MIGA2, MKNK2, MLLT3, MMD2, MMP16, MMP28, MOB3B, MOBP, MOG, MOXD1, MPPED2, MRAS, MRC2, MRFAP1, MROH7, MRPL41, MRPS26, MRTFA, MRTFB, MT-ATP6, MT-ATP8, MT-CO1, MT-CO2, MT-CO3, MT-CYB, MT-ND1, MT-ND2, MT-ND3, MT-ND4, MT-ND4L, MT-ND5, MT-ND6, MT1E, MT1F, MT1G, MT1M, MT1X, MT2A, MT3, MTCH1, MTERF1, MTHFD1L, MTSS1, MTSS2, MVD, MVP, MYBPH, MYH14, MYH9, MYL6, MYLK, MYO15B, MYO16, MYO1E, MYO5C, MYO9B, MYOF, MYOM1, MYRIP, MZT2B, NAA10, NAA11, NAALADL2, NACA, NACC2, NALF1, NAMPT, NAV1, NCAM2, NCAN, NCKAP5, NDRG1, NDRG2, NDRG4, NDST3, NDUFA1, NDUFA11, NDUFA13, NDUFA3, NDUFB1, NDUFB2, NDUFB7, NDUFC2, NDUFS5, NDUFS7, NDUFS8, NEDD4L, NEFH, NEFL, NEFM, NEGR1, NELL2, NEO1, NEXMIF, NFASC, NFATC2, NFATC4, NFKBIA, NHS, NHSL1, NICOL1, NIM1K, NKAIN2, NKAIN3, NKAIN4, NKX6-2, NLGN1, NLGN4X, NLGN4Y, NME2, NOL4, NOS1AP, NOVA1, NPAS3, NPC2, NPDC1, NPL, NR4A1, NR4A2, NR4A3, NR6A1, NRGN, NRP1, NRP2, NRXN1, NRXN3, NSF, NSMF, NT5DC1, NTM, NTN1, NTNG1, NTRK2, NUDT4, NUPR1, NWD1, NXN, OAF, OAZ1, OGFRL1, OLFM1, OLFM2, OLIG1, OPHN1, OSBPL11, OSBPL3, OSBPL6, OSMR, OXR1, P3H2, P4HA1, P4HB, PACRG, PACS2, PADI2, PAG1, PAGR1, PALM, PAM, PAMR1, PAQR6, PARK7, PARP10, PATJ, PAX3, PBX3, PCBP1, PCBP4, PCDH15, PCDH17, PCDH7, PCDH9, PCED1B, PCLO, PCSK1N, PCSK6, PDE10A, PDE1C, PDE3A, PDE3B, PDE4B, PDE4D, PDE4DIP, PDE7B, PDE8B, PDK4, PDZD2, PDZD4, PDZRN3, PDZRN4, PEA15, PEBP1, PEBP4, PER1, PEX5L, PFDN5, PFKFB2, PFKFB3, PFKL, PFKP, PFN1, PGAM2, PGCKA1, PGGHG, PGRMC1, PHACTR1, PHACTR2, PHACTR3, PHF21B, PHLDB1, PHLPP1, PHPT1, PHYHD1, PHYHIP, PHYHIPL, PIAS4, PID1, PIDD1, PIGQ, PIP4K2A, PIP5K1B, PIR, PITPNC1, PKIA, PKM, PKN1, PKNOX2, PKP4, PLAAT3, PLCB1, PLCB4, PLCD1, PLCD3, PLCE1, PLCG2, PLCH1, PLCL1, PLCXD3, PLEC, PLEKHA5, PLEKHG1, PLIN5, PLOD2, PLP1, PLPP3, PLPP4, PLPPR2, PLSCR1, PLXDC2, PLXNA2, PLXNA4, PLXNB1, PLXND1, PMP2, PNPLA6, POFUT3, POLN, POLR2F, POLR2L, POU6F2, PPARGC1A, PPDPF, PPFIA2, PPIA, PPM1E, PPM1H, PPM1L, PPP1R12B, PPP1R14A, PPP1R3C, PPP2R1A, PPP2R2C, PRAG1, PRDM16, PRDX1, PRDX2, PRDX5, PRELID2, PREX2, PRKAG2, PRKCB, PRKCSH, PRKG1, PRKX, PRR16, PRRT2, PRRX1, PRUNE2, PRXL2A, PSAP, PSD3, PSMB4, PSMC5, PTCH1, PTCHD4, PTGDS, PTGES3, PTH1R, PTMA, PTMS, PTN, PTOV1, PTPA, PTPN9, PTPRC, PTPRD, PTPRE, PTPRJ, PTPRK, PYGB, PYGL, QDPR, QRICH2, QTMAN, QTRT1, RAB11A, RAB11B, RAB11FIP3, RABAC1, RABGEF1, RABL6, RACK1, RAD51B, RALGAPA2, RALYL, RANBP3L, RAP1GAP2, RAPGEF3, RAPGEF4, RAPGEF5, RARB, RARRES2, RASAL2, RASD1, RASGEF1B, RASGRF1, RASL12, RASSF8, RBAK-RBAKDN, RBFOX1, RBMS1, RBMS3, RBPMS, RCAN2, REEP2, RELCH, RERG, RERGL, RETREG1, RFTN1, RGL3, RGMA, RGR, RGS16, RGS20, RGS6, RGS7, RHBDL3, RHOB, RHOBTB3, RHOJ, RHPN1, RIMS1, RIPOR2, RND1, RNF150, RNF19A, RNF19B, RNF220, RNLS, ROBO1, ROBO2, ROR1, RORA, RORB, RPH3A, RPL10, RPL10A, RPL11, RPL12, RPL13, RPL13A, RPL14, RPL15, RPL17, RPL18, RPL18A, RPL19, RPL21, RPL22, RPL23, RPL23A, RPL24, RPL26, RPL27, RPL27A, RPL28, RPL29, RPL3, RPL30, RPL31, RPL32, RPL34, RPL35, RPL35A, RPL36, RPL36A, RPL36AL, RPL37, RPL37A, RPL38, RPL39, RPL4, RPL41, RPL5, RPL6, RPL7, RPL7A, RPL8, RPL9, RPLP0, RPLP1, RPLP2, RPS10, RPS11, RPS12, RPS13, RPS14, RPS15, RPS15A, RPS16, RPS17, RPS18, RPS19, RPS2, RPS20, RPS21, RPS23, RPS24, RPS25, RPS26, RPS27, RPS27A, RPS28, RPS29, RPS3, RPS3A, RPS4X, RPS5, RPS6, RPS6KA2, RPS6KA3, RPS7, RPS8, RPS9, RPSA, RRAD, RTN1, RUNX1, RYR1, RYR3, S100A1, S100A10, S100A11, S100A13, S100A6, S100B, SAMD11, SAMD12, SAMD4A, SAP18, SAP25, SBDS, SCARA3, SCD, SCG2, SCG3, SCG5, SCN1A, SDC2, SDC3, SDC4, SDK1, SDS, SEC61A1, SEL1L3, SELENOP, SEM1, SEMA3B, SEMA3E, SEMA5A, SEMA6A, SEMA6D, SEPTIN11, SEPTIN7, SEPTIN8, SEPTIN9, SERF2, SERPINA3, SERPING1, SERPINH1, SERPINI1, SERPINI2, SESN1, SETBP1, SEZ6L, SF3A2, SGCD, SGCZ, SGK1, SGSM1, SGTA, SH3BGRL3, SH3D19, SH3GL2, SH3GLB2, SH3RF1, SH3RF3, SHANK2, SHC2, SHISA6, SHISA9, SHROOM3, SIDT1, SIPA1L2, SIPA1L3, SKAP2, SKP1, SLC14A1, SLC16A7, SLC16A9, SLC1A2, SLC1A3, SLC1A4, SLC20A2, SLC24A2, SLC24A3, SLC24A4, SLC25A1, SLC25A18, SLC25A29, SLC25A33, SLC25A48, SLC26A3, SLC2A3, SLC30A10, SLC35E3, SLC35F1, SLC38A1, SLC38A12, SLC38A2, SLC39A11, SLC39A12, SLC39A14, SLC43A2, SLC44A1, SLC44A3, SLC44A5, SLC4A4, SLC60A2, SLC66A2, SLC6A11, SLC6A8, SLC7A11, SLC7A2, SLC7A5, SLC8A1, SLC8A3, SLCO1C1, SLCO3A1, SMAD9, SMARCA2, SMOC1, SMURF2, SMYD3, SNAP25, SNAP91, SNCA, SNCAIP, SNCG, SNED1, SNORC, SNRPD2, SNRPN, SNTB1, SNTG1, SNX32, SOCS3, SOD1, SOD2, SORBS2, SORCS1, SORCS2, SORCS3, SOX5, SOX9, SPAG16, SPARC, SPARCL1, SPATA13, SPOCK1, SPOCK3, SPON1, SPP1, SPRED1, SPRED2, SPSB1, SPTAN1, SQSTM1, SRGN, SRP14, SSH2, SSR4, ST18, ST3GAL1, ST3GAL3, ST6GAL1, ST6GAL2, ST6GALNAC3, ST6GALNAC5, ST7, ST8SIA1, STARD13, STK11, STK32A, STMN1, STMN2, STMN4, STOM, STON2, STOX1, STPG2, STUM, STXBP5, STXBP5L, STXBP6, SUGCT, SULF1, SUSD6, SVIL, SYNDIG1, SYNE1, SYNJ2, SYNPO2, SYT1, SYT17, TAB2, TAFA1, TAFA2, TAFA5, TANC1, TAOK2, TASOR, TASOR2, TBC1D17, TBC1D4, TBCB, TBXAS1, TCAF2, TCAP, TECR, TENM2, TENM3, TENM4, TENT5A, TERF2IP, TESC, TESK2, TF, TFRC, TGFB2, THBS2, THRB, THSD4, THY1, TIAM1, TIMM23B, TIMP1, TIMP2, TIMP3, TIPARP, TJP2, TLE1, TLE5, TLN2, TMA7, TMBIM1, TMBIM6, TMC6, TMEM108, TMEM117, TMEM132A, TMEM132B, TMEM132C, TMEM132E, TMEM14B, TMEM163, TMEM164, TMEM178B, TMEM230, TMEM259, TMEM38A, TMEM59L, TMOD1, TMSB10, TMSB4X, TMT1A, TMTC1, TMTC2, TNC, TNIK, TNR, TNXB, TOB1, TOMM7, TOX, TP53, TPD52L1, TPD52L2, TPI1, TPK1, TPM2, TPM4, TPST1, TPT1, TPTEP2-CSNK1E, TRDN, TRERF1, TRIM28, TRIM47, TRIM9, TRPM3, TSC22D3, TSC22D4, TSHZ2, TSLIG1, TSPAN5, TSPAN7, TSSC4, TTN, TTYH1, TTYH3, TUBA1A, TUBA1B, TUBB, TUBB2A, TUBB2B, TUBB3, TUBB4A, TUBB4B, TXNIP, UBA52, UBALD2, UBASH3B, UBB, UBC, UBE2E2, UBE3D, UBL5, UCHL1, UGCG, UGT8, UNC5C, UNC5D, UNC79, UPP1, UPP2, UQCR10, UQCR11, UQCRB, UQCRH, UQCRQ, USF2, USH1C, USP54, UST, UTY, VAMP2, VAT1L, VAV3, VCAN, VEGFA, VGF, VIM, VMP1, VPS28, VSIR, VSNL1, WASHC1, WDR45, WDR49, WDR83OS, WIF1, WIPF1, WNK2, WWOX, WWTR1, XKR4, XKR6, XYLT1, YBX3, YOD1, YPEL3, YWHAB, YWHAG, YWHAH, ZBTB16, ZBTB7A, ZBTB7C, ZCCHC24, ZDHHC14, ZER1, ZFAND5, ZFHX4, ZFP36, ZFP36L1, ZFP36L2, ZFPM2, ZFYVE28, ZIC1, ZNF316, ZNF385A, ZNF385D, ZNF704, ZNF804B, ZNF98, ZNHIT1, ZNRF3, ZSCAN31, ZSWIM6

Column: 41593_2025_2075_MOESM2_ESM.xlsx-STable32-ligand
Genes (51): ADM, ANGPTL4, APP, BMP7, C3, CADM1, CD99, CDH2, CLDN11, CNTN1, COL4A5, FGF1, FGF2, GAS6, GRN, HLA-DMA, HLA-DMB, HLA-DPA1, HLA-DPB1, HLA-DQA1, HLA-DQB1, HLA-DRA, HLA-DRB1, HLA-DRB5, JAM2, LAMA1, LAMA2, LAMA4, LGALS9, LRRC4C, MPZL1, NAMPT, NCAM1, NEGR1, NFASC, NRG2, NRG3, NRXN1, NRXN3, PECAM1, PSAP, PTPRM, SEMA4D, SEMA6A, SPP1, TGFB1, TGFB2, THBS4, TNC, TNR, VSIR

Column: 41593_2025_2075_MOESM2_ESM.xlsx-STable32-receptor
Genes (37): AXL, C3AR1, CADM1, CALCRL, CD4, CD44, CD74, CD99, CDH11, CDH2, CLDN11, ERBB4, FGFR1, FGFR2, FGFR3, GPR37L1, HAVCR2, IGSF11, INSR, JAM2, MERTK, MPZL1, NCAM1, NCAM2, NEGR1, NLGN1, NRCAM, NTNG1, PECAM1, PILRA, PLXNA2, PLXNB1, PTPRC, PTPRM, SDC3, SDC4, SORT1
